Source: Rummagene, which extracts columns of genes from supplementary tables. Genes are given as human symbols even where the study used another organism, and not in the table's order.

Genes (320): NT5DC1, ACOXL, NUDT12, ADAM19, TGM5, CPT1B, BCO2, LOXL1, REXO2, LPIN2, RARB, AGBL1, DUS4L, PDE2A, ITK, SMAD7, ADAMTS19, SIK1, BAK1, ALDH7A1, PLA2G12A, PPP5C, SUMF1, IMPA2, PYGL, CTH, STK32B, LIG4, B4GALT6, MMP7, RBX1, PPM1M, CDH1, PPM1G, CDKAL1, FDFT1, UBLCP1, NRXN1, ADCY5, ADH1B, RNF7, STK36, AS3MT, RAD50, XYLT1, SCO1, PDE4D, ATP8A2, PTER, CDC42BPB, PGM1, ERAP1, CYLD, MAP2K5, ATP9B, NOS2, SOD2, ENOX1, PML, TENT2, ETFA, MMEL1, ATP2B4, PCCA, ALDH9A1, ADH4, MARK1, COL1A1, ADCY3, ELAC1, ESYT1, MIPEP, MCCC1, SULF2, MTAP, LIN28B, CRNN, ADAMTS6, PAPPA2, PDE4A, PEPD, GCH1, PNKD, MTHFR, DDAH1, TNNI3K, DNMT3A, TXNRD2, MTHFD2L, CAMKMT, COL10A1, CNDP2, MOB3B, SMG6, ALDH2, WNK1, PDE10A, MAPK1, IFIH1, PAPPA, PDE1C, P4HA2, ADAMTS10, ADAM28, GRIN2B, PAPOLG, MYSM1, GNAI3, SIAH2, JMJD1C, SMAD4, PRKACB, CACNA2D1, SLC8A1, TP63, RUNX1, KCNMA1, COL1A2, MCTP1, TP53, TYR, GNAT2, GNA12, MCTP2, UNC13A, EXTL2, ISG20, SUV39H2, SHH, ACAD10, PDE7A, RHOU, PEMT, RPS6KA2, MMP12, B3GNT2, DAPK1, HMGCLL1, NME7, AMPD3, ADAMTS16, FTO, ADAMTS7, TGM6, NPR3, PRSS1, IYD, TET2, NAT2, GMPR, KCND2, PCSK6, MAN2A1, ERAP2, SRR, DLD, COL27A1, CYP20A1, TERT, GGCX, MMP17, PHEX, PDE7B, CHDH, ALDH1A2, TLL1, PCSK9, CRBN, CHEK2, NPAS2, UQCRFS1, DCD, CA8, NRXN3, TGFBR1, PRKAA1, LARGE1, CRYAA, SRPK2, EDIL3, PELO, ADAM30, RAF1, PRMT6, PLCE1, NSF, AGBL3, ADARB2, HSD17B12, ADO, RNLS, ADH7, SIK3, ACMSD, MGAT4A, CA12, FEN1, PLCB1, SUPV3L1, CYP27B1, MMP16, GOT1, BRIP1, SUOX, PRKCB, NT5C1B, DOT1L, MAP3K1, ECEL1, IVD, YDJC, ITPA, PIK3C2A, ADAMTS17, ADCY9, ITGAX, PPCDC, TCN2, ECI2, CYP27C1, OAS3, ATP12A, PLOD2, DNMT3B, SNCA, ATP2C2, CYCS, NNMT, GALNT14, ASPA, PRDM9, MSRB3, ACVR1, ADCY2, RTEL1, CDYL, PECR, MAP3K7, METTL1, ABO, OMA1, PLCH2, MAN2A2, SQOR, SNRK, ATP2B1, GRIN2A, PADI6, NUDT11, HDAC7, REV3L, COL11A1, TYRP1, PADI4, IRAK4, NRP1, ATP8A1, PRNP, MPPED2, ANTXR2, LRP1, CPQ, ADK, FAH, EPHX2, GLRX3, MAP3K8, ZFP64, ENTPD6, RELN, CTBP2, ACAN, IREB2, PDE3A, ADH1C, PAM, APIP, ZC3H12D, MAST4, SPTLC1, CDK2, EHMT2, C2, PRKD2, RSAD2, APOBEC3A, GALNT18, PLSCR4, DAGLA, ATP10A, SPTLC3, ARG1, ATP11A, TIMP2, LMAN2L, KCND3, AGMO, AOPEP, DBI, PRKCQ, ATP10B, F5, HPGDS, CYP17A1, RPS6KA4, PHF8, KSR1, CYP26A1, GALNT2, RNASEL, NUDT10, CYP24A1, HDAC9, TGFBR2, BMPR1B, KMO, ERCC2, NT5C2, SMAD3, TF
Column: srep19633-s6.xlsx-GWAS_all_data-HGNC_symbol
Caption: Supplementary Table 4

Genes (572): GNAS, MAOA, WNK1, BCKDHA, ENPP1, ADAMTS17, PLOD1, ATP7A, CPOX, NOS1, ATIC, GSR, PRODH, CD209, PPP4C, NDUFS8, PTGIS, DHCR24, ERCC2, GH1, RAG2, RLBP1, PC, PRSS2, AGPS, GLDC, PCSK9, PSAT1, GRHPR, GNAI2, PLOD2, HSPG2, MTPAP, NMNAT1, MAP2K1, CILK1, ACOX1, RHO, ERCC5, CRBN, GNAT1, SYT1, SC5D, HDAC4, COL9A1, NR1D1, SDHA, PINK1, ACAD9, AARS1, COMT, KMT2A, SPG7, ALDH3A2, GLRX5, SMAD9, SMS, ATP2C1, SOD2, ACP5, MMP2, LMLN, FECH, SDHC, GGCX, GLUD1, AK1, B3GALT6, CACNA2D4, SUMF1, TEC, BRAF, NOS2, CYP19A1, MMP13, COL2A1, PGM1, CHSY1, RPE65, GNMT, NME1, FTSJ3, BAAT, NAGS, GNAI3, TYMS, AICDA, CDS1, GNE, ARG1, TGFBR1, NDUFV2, CREBBP, MUTYH, PCCA, EGLN1, DMGDH, GNPAT, GCM2, PNKD, PRIMPOL, SPTLC1, HNMT, RBX1, NQO1, CTH, PFKM, ABL1, NDUFA1, GFER, ACAN, AKR1C2, CYC1, PHYH, UGGT2, PCCB, HGD, MAP3K20, COL10A1, CYP21A2, ABAT, TKT, ACVR1B, CYLD, EXT1, ADAMTS10, ENO1, RAF1, PFKL, ACOT12, CLCN5, ANTXR1, KLK4, HR, F5, ERCC4, CYP17A1, OAT, MTR, LOXL1, LOXL3, SHH, NOX1, CYP11A1, AASS, CYP11B2, SMAD1, CA2, LIG1, MCCC1, PYGM, IRAK4, BMPR2, CYP7B1, PAPPA, CLCN7, MMP1, ADAM10, TRPM6, RPS6KA3, MASP2, CPEB1, COQ6, IVD, IDH1, ACY1, ATP2A1, SMAD4, FTL, CLCNKA, POLD1, DIS3L2, TPO, BRIP1, CALR, XYLT2, CYP4V2, TPP1, SCO2, FTSJ1, NSUN2, MMUT, COL1A2, FMO3, ALPL, CYP24A1, CA4, PLCE1, ASH1L, GALT, KCNMA1, MMP20, PHEX, GLUL, LRTOMT, ARSA, PHGDH, PADI4, PLCG2, MYBPC3, EYA4, TP53, RARB, EMG1, EPHX2, HSD17B3, CLCN2, DMPK, ADAR, AIFM1, IDS, ITGAX, POLG, GALNT3, GCSH, CSF1R, ABHD5, HMBS, ADCY10, ADH1C, NT5E, SDHD, GNA11, IRAK3, ALDOA, AFG3L2, GPD2, ECE1, XIAP, ADAMTS13, PAK3, WNK4, ATP2A2, EZH1, GNAT2, MCCC2, ADCY5, WRN, G6PD, FAM20C, COL3A1, DPYS, CUBN, PTEN, TYR, DNA2, CYP2C19, HDAC8, HPD, GALNS, ACSL4, AMHR2, CSAD, ALOX5, SOD1, LDHB, PDE6C, PLCD1, PPOX, HDAC6, PDSS1, PGK1, MTHFD1, ASPA, MAPK1, ETHE1, OTOF, NDUFA10, MID1, CHAT, AGBL1, ALOX12B, NDUFA9, ZMPSTE24, FAH, HMGCS2, DCXR, STK4, EHMT1, PML, DHCR7, DPYD, ABL2, CYP27B1, IMPDH1, AKR1A1, ME2, THNSL1, AGXT, POMGNT1, CYP2C8, ITPA, ATP8B1, HMOX1, LFNG, FOXRED1, PDE6A, NUBP2, PLA2G2A, PRKCG, MBTPS2, PRPS1, ACSL6, NEK1, COL5A2, LTC4S, PHF8, NSD3, LPIN2, LMAN1, RTEL1, DHH, ARSB, ATP2B2, PLA2G5, GSS, PCSK1, CYP26B1, ALAS2, SAT1, ELAC2, OAS1, FOLR1, TRNT1, PTS, ARL6, PDE6B, GPX1, COL11A2, ACSL5, CLCN1, TP63, NOTCH1, HDC, CPT1A, SMAD6, FTCD, ATP1A2, ALAD, TAF1, CYP2R1, KDM5C, PRF1, ACADVL, PON2, ADAMTS18, ENO3, NUBPL, GSN, XPNPEP3, RNASEL, XDH, PUDP, DHFR, DYSF, HADHA, COL11A1, TTN, XYLT1, MPO, SEPSECS, SDHB, GAMT, DDC, PLA2G4A, PPM1D, MTAP, MASP1, TGM5, C2, NDUFS2, KMT2D, GSTZ1, CYP4F22, QDPR, IHH, SUOX, NDUFS1, SCD, MYLK3, BPNT2, DNMT1, ACVRL1, BTK, ADA, UPB1, ATR, TGM1, ENOSF1, CYP1B1, CLCNKB, SAMHD1, CYB5R3, GRIN2B, AKR1C1, TAT, MTHFR, PRSS1, UROC1, LIG4, HRG, DICER1, ALDH2, CYP2A6, TLL1, DLAT, LPIN1, TPH2, HGSNAT, ADAMTS2, PIK3R4, PDE8B, RNASEH2A, KAT6B, NRXN1, POLH, NSD1, KIT, AHCY, AWAT2, CROT, SNCA, MCEE, GPHN, PEPD, CBS, NDUFS3, FTO, ANTXR2, CTSC, MAP3K8, CDKAL1, PGM3, TYRP1, DHODH, AGK, BCKDHB, PDHB, CLEC4M, C1S, EXT2, CYP27A1, DLD, TRPM7, GLA, CPA6, TERT, CISD2, TGFBR2, IDH3B, KCND3, CYP2U1, HPRT1, DAO, HPGD, PANK2, ISYNA1, ACVR1, PRODH2, CDH1, MRE11, GNS, TREX1, CRYAB, CRYAA, COASY, TET2, HSD17B4, HMGCL, F13A1, RAD50, CYP2B6, RAG1, KDSR, ALDH7A1, STK11, MOCOS, SCO1, NSD2, ACE, GPD1L, CPN1, ACACA, BMPR1B, PTGDS, MTRR, NAA10, DDX11, LDHA, EPX, DCD, MAT1A, ALDH5A1, IFIH1, DNMT3B, GALE, PLCB2, TCN2, COL5A1, CYP2C9, COMP, PNPO, COL18A1, CYP11B1, ARSL, ALDH6A1, NDUFV1, ATP7B, B3GAT3, RUNX1, PRKCA, LRP2, AKT2, APP, PON1, SRD5A3, NOS3, ETFDH, STS, CHEK2, ALDH18A1, ENOPH1, IYD, EZH2, ATP2B3, TF, CYCS, NT5C3A, B4GALT7, KARS1, ATP1A3, PCK2, ZC3H12D, KMT2B, ADH1B, PRNP, ITGB2, CLEC7A, NDUFS7, MAN2B1, GNPTAB, PYCR1, HSD17B10, SPR, NSDHL, BMPR1A, DBT, CANT1, ALDH4A1, CAMKMT, ACAD8, FBP1, RRM2B, MMP9, OGDH, GNAQ, AGPAT2, SAR1B, ACAT1, HSD3B2, XPNPEP2, PDHA1, CPT2, PKLR, NCOA1, CYBB, SMAD3, MOCS1, SRD5A2, PDP1, RELN, CAT
Column: srep19633-s6.xlsx-OMIM_all_data-HGNC_symbol
Caption: Supplementary Table 4

Genes (2278): TARBP1, DYRK2, CTDSPL, ALKBH1, ATP2B3, PISD, HAAO, MAP3K21, PYCR3, G6PD, SAMHD1, PPM1F, GAPDHS, GNMT, MAPK8, RNASEL, PRKD2, PPP3CB, MSRB2, DTD1, SYT11, FDX1, HSD3B2, IDE, CTSC, TAMM41, B4GALT3, ERAP2, CYB5R4, CSH2, POLK, INPP1, PPM1B, CYP11B2, EYA3, TLK2, SOD3, PHOSPHO1, GSTP1, DUT, PPOX, PADI3, GALNT8, KMT2E, NT5C, METAP1, FOXRED2, ADA2, NTMT1, STK11, ARIH1, POLL, ADARB1, ATP10A, MAST2, ADAM10, CYP2B6, YY1, SMAD7, COMMD1, PIK3R4, BIRC5, ADAMTS20, MSRB3, PRMT2, PIM1, B3GALT6, PLA2G2F, ERAP1, PSPH, KDM6A, MMP7, ATOX1, DLST, GAPDH, PRKAA1, CS, REXO2, PPM1G, AMY2A, GNA11, PPP5C, PIR, ADAMTS1, SIRT1, DNMT1, MAP3K20, SMPD4, PPM1M, NMNAT2, NQO2, ENTPD6, CYP4F2, KDM3A, GMEB1, DCXR, CYP2C18, AIFM1, TNK2, USP4, AGBL5, ECEL1, MOGAT1, CYP7A1, SMAD5, KLK4, GALNT17, ERMP1, GPX8, CPD, RXFP1, PGM2L1, SETD1B, COL2A1, AKR1C4, ME2, ATP2A1, CYB5R5, HSD17B10, ABLIM2, METTL21A, SCD5, MAN2C1, GALNT10, SOD1, ELP3, ALDH4A1, ENTPD3, ADAT2, GDPD2, GAMT, TSLIG1, GNA13, KMT2A, KDM5D, SMAD3, SMOX, PAH, ARSD, BDH2, TRABD2B, LATS1, FKBP8, ADAM20, ALDH3A2, PRLR, ZC3H12D, LRRK1, BRAF, NME6, GALNT6, SMAD6, PRIMPOL, WEE1, B4GALT1, RDH10, LPCAT4, PDP1, SHH, GOT2, DCP2, CD209, SYT2, CYP3A7, AKR1B10, CSGALNACT1, ABHD5, JMJD1C, TSNAX, COMT, MCCC2, B3GALT2, CYP21A2, MAT1A, NAA20, PDE8A, PLA2G4A, AGPAT2, FASN, PCCA, BCO1, MAT2A, LIG4, MECR, RIMKLA, KDM4C, PHF2, MGMT, MAPK6, DAPK3, SETD1A, AKR7A2, MTRR, ADH5, NDUFS2, NUDT5, EGLN1, TATDN2, ACOT11, PLA2G2C, SMAD2, DUS2, NOX5, NRXN3, CALR, ERN1, CYP3A43, PFKM, LPIN3, DPEP2, DHDH, ADAMTS8, STK3, MT3, ATP2B2, ATP11C, NAA11, COASY, FBP2, ATP10D, ARSG, DPH5, FHIT, ETHE1, GSS, ESD, PHLPP2, MT1B, ABAT, CDS1, CA8, DUOX1, MT-ND5, MAPK10, ADAM33, GNS, CA6, RHOA, SCO2, METTL15, AARS1, THNSL1, ATP11B, CDH2, EXT2, PDXDC1, PCSK9, PTGR2, PYGM, ANTXR2, MMP16, NUBP1, GPX3, MAP4K5, TGM7, CYP4F22, AKR7A3, STS, DNMT3A, APOBEC3F, MGAT4A, ENTPD2, CLOCK, MT-ND3, ETFB, ACO1, CPA5, ATP8A1, OVCH1, GUCY1B1, CABP1, LPIN1, SNRK, ADH4, PAPOLA, ALKBH2, DHX58, ATP2A3, GSR, LHPP, APEX1, ZC3H12C, ASPA, ACADS, SRD5A1, CHDH, PPP1CB, CMTR1, DUS4L, PLA2G12A, PRKCQ, PADI4, OLAH, HIBADH, PRUNE1, PLA2G5, ROCK1, GNAT3, MAP2K5, CA5B, EPX, LVRN, KCND2, SHMT1, CAMKMT, TIMP1, HDHD2, ACAA1, SETDB2, SIRT3, MCTP1, GDPD3, PLCE1, HSDL1, AGBL2, KDM4B, SETD3, MTPAP, HPGD, KDM4A, GAL3ST3, UBA5, PSTK, PGGT1B, CSNK2B, SPG7, FAM86B1, TDP2, SMS, HMGCL, ERCC2, COL9A1, TP53I3, IDH1, MID1, ADH7, DXO, DNASE1L3, COMTD1, IHH, NRXN2, CPZ, RNPEP, ASPH, STEAP4, MPI, PYGB, ATP2A2, ADAM21, ITGB1BP2, GMPR, CYP17A1, PIK3C2B, ROCK2, NDUFV1, S100A8, EXOG, ACSM3, XYLT1, MME, ANGPT2, TET2, DHTKD1, SPTLC3, PGLYRP2, STEAP1, ALDH1B1, RDH8, COL5A1, SDHA, IREB2, GLUD2, SYT9, BCKDHA, RARB, AMPD3, OBSCN, ACSM1, BDH1, HSCB, CARNS1, TESK1, CRNN, NEK2, ATP8A2, GPHN, PPEF2, YDJC, SDR42E2, PRNP, AKR1C3, ADAMTS3, HSD17B3, LPIN2, MCEE, LDHAL6A, PIPOX, WNK4, MAPK14, SMAD1, NOB1, POLH, GTPBP8, CLCNKB, CACNA1H, CDK5RAP1, IDH3B, PLCB1, GALNT5, STK26, TAF1B, ACY1, WNK2, PPP1CC, FOLH1, MAN1A2, APOBEC3A, ASTL, APCS, BBOX1, NDOR1, NSUN4, CYP7B1, RHEBL1, SRD5A2, PRKACB, MMP21, GLO1, PRPS1L1, LIAS, ENPP2, ARG2, ALOX5, TPH2, MAST1, PHKG1, ITPK1, HHIP, SORD, DNTT, IMPDH1, LANCL1, ERI1, GPX2, MT1A, METTL16, POLR2A, PDXP, NOS3, B4GALT4, PANK3, TXNDC12, NAA60, MEP1B, GSTM1, PRDM9, APOBEC3G, NPAS2, PLCG2, MIPEP, IDH2, MOB3B, OVCH2, MSMO1, CDY1, CACNA2D3, MYOF, KMT5A, MMP10, PDE10A, PRKD1, LCMT2, HMGCR, EYA4, GNAI1, XPNPEP1, POLI, MOB1B, BAAT, ADAMTS14, LCMT1, PEMT, PLA2G12B, NADK, TF, IDI2, S100A7A, NMRAL1, KAT6A, MT-ND1, B3GNT2, APOBEC3D, PDE8B, LDHD, PHYH, TENT4A, RHEB, PIK3C2A, CARS1, GADL1, GSTA5, KCNAB2, TH, NT5C3A, PRPS2, TPP1, ACAD11, TSSK1B, NEK3, ADSS2, GEN1, NME4, USP16, ZC3H12B, CCS, MCAT, POLR3A, NOP2, NPR1, HAS1, RPE, TDO2, AADAT, CYP1A1, ATP2C2, YBEY, CLCN1, ERN2, GET3, HAT1, CAPN9, NLK, ADH1B, CRYL1, PRMT8, ATP23, CYP2U1, CPO, CRY1, MGAT4B, CA1, RFNG, GPAM, CYB5R2, QSOX1, PRDX6, ADH6, JMJD6, ACSL6, AARSD1, NUDT14, ACADSB, BAK1, ALKBH7, PKLR, GPR39, GALNT1, SCP2, STK4, AKR1B1, PLCH1, GPT2, ITGB1, GMEB2, NEK8, CNOT7, GNAT1, MT4, MKNK1, GTPBP6, ATP2B4, SMG6, MCTP2, KMT2C, MYLK, CYP39A1, ACY3, DMPK, ARSB, ALPI, GCM2, ADCY5, OAS3, PTS, LYAR, GCDH, GALNT18, TXNRD2, AGTPBP1, SYT3, MAP3K12, PLA2G3, CYB561D1, CACNA2D2, ADAMTS6, KIT, PHF8, ABL2, B3GAT3, ADI1, FCER2, NMRK2, NEK4, PPP1R8, TLK1, HNMT, GNE, TGM5, SOAT1, ADAR, SUOX, ENDOG, ATP8B1, CSGALNACT2, ARAF, AOX1, HACL2, NT5DC2, AHCYL1, MRM2, CYP2D6, ACAA2, PGK1, BMP1, TRHDE, RPP21, PRKCG, DIS3L2, SPTLC1, MDH1, SIRT6, SIAH2, MMP12, PML, NIM1K, NUAK2, GPX6, GLYATL1, CLIC1, CYP2C8, CYP4F11, TGM6, MEP1A, LMAN1, BRSK2, CANT1, GSTA1, PPM1K, SGSH, NRP2, MT-CO2, CLCA2, CARM1, CAMKV, COQ3, RETSAT, IVD, PLCB3, AGPAT1, P3H2, HSD17B4, KAT5, CDKAL1, VPS29, PPTC7, MOCOS, MBOAT2, AMPD1, POLR2I, PDE9A, CIAO2A, LTA4H, PPP4C, NAALAD2, H6PD, NEK5, ASPDH, GLYAT, METTL1, MAP3K2, ISG20, PDE4D, CPM, RFK, TGM2, PXDNL, LOXL1, CGAS, NUBP2, QPCT, PPA2, B4GALT6, FMO2, PPM1N, BMPR2, CHSY1, DNMT3B, KAT8, CIAO3, SETD9, ATP13A1, COL10A1, NDUFA9, DMAC2L, NSD1, L2HGDH, CACNA2D1, ARG1, MAP3K13, MT1HL1, AGPAT3, CANX, ALDH1L1, ATAT1, RNMT, PLA2G1B, HIF1AN, MAP2K7, QPCTL, MT-ND6, SETMAR, ATP9B, PDE7A, GNAI2, NRXN1, LIG1, PCSK6, CARS2, FDPS, FPGS, CHST15, DNASE1L2, MAP3K6, ACADL, METTL21C, RRM1, STK24, TUT1, ALKBH6, DLD, PRMT7, TKTL2, FBP1, PAM, RPL37, PPM1L, ACO2, DPP3, ARSK, CYP2J2, XDH, COL11A2, MMP28, EXT1, ICMT, DCTPP1, XPNPEP2, MT-ND4L, ADPGK, KAT6B, PLPBP, D2HGDH, AASS, HEPH, S100A7, PRF1, FMO5, ASMT, NCOA3, CYB5R1, ANAPC11, XPNPEP3, ELOF1, IMPDH2, PANK1, DYRK4, AMY1A, NPEPL1, TAOK2, MMP13, FBXL5, GH1, CYP4X1, MTHFS, ACOXL, ENTPD1, MT2A, RRM2B, PTGS2, CH25H, PHOSPHO2, HSD17B2, CYP3A5, KYNU, CYP4V2, PCK2, PLCB2, SIAH1, PDE6C, ACOX1, SYT6, KAT7, ACACA, P3H3, GMDS, ANXA8, GFUS, CYP27A1, ENPP1, PDE7B, LRP2, CDY2A, B4GALT5, TGDS, RPS6KA5, GALNTL6, CYP19A1, RIOX1, GSTT2B, ENOX2, SAT2, MOCS1, GLUD1, TNFSF10, ATP10B, HSD11B1, AMDHD1, PPCDC, GSN, ACSM6, GPAT4, DDX11, NANP, CIAPIN1, AHCY, NUDT2, SMAD4, WNK1, GNPTAB, G3BP1, MICAL3, B4GALT2, IDI1, MTHFR, IMPA1, ERO1B, MBLAC2, ODC1, ARL1, ACAD8, GGCX, ADAT1, ALOX15B, WHR1, GMPR2, ADAMTS2, KEL, TESK2, CLCN3, AGMO, CERK, LRTOMT, AMD1, CNDP1, TFB1M, MPPE1, CDC42BPA, AIFM3, BHMT2, MMP17, ACVRL1, MGAT1, FLAD1, ALPG, FRRS1, RAF1, MMUT, DCT, RHO, LFNG, SPR, HADHA, NUDT10, PDE4B, MMP14, DHPS, SHMT2, ALDH3B1, SPHK2, DDO, ALOX15, ALPL, NME1, SCO1, CYCS, TPH1, TGS1, PDXK, TM7SF2, GTF3C4, AKR7L, EME1, ARSL, PRSS2, FTCD, CHPT1, NAGS, CDK8, SDR42E1, RTCB, FAHD2B, PLA2G2A, LOX, CLCN4, KYAT3, TRPM7, GDPD4, ADAM17, MAP3K1, CYP1A2, HASPIN, SIRT7, LCLAT1, PLOD2, ART4, AOC3, DGCR8, PPP2CA, BCAT2, ACSL5, BCKDHB, DHRS4, GNAO1, CHEK2, SUV39H2, ENPP6, GSTZ1, ENPP5, YME1L1, NAIP, PFKP, STAMBP, HARBI1, FOLR1, CLEC7A, TP63, CA3, GYG2, DDR1, P4HA2, PELO, RFESD, CERS3, MMEL1, RPS6KA6, MAN2B2, MPST, BIRC3, CDIPT, PRDM2, AGMAT, CDC42BPB, PTGIS, TGM4, PRDM7, TYW1, OGDHL, NEK7, METAP2, GGPS1, CAD, CYP27B1, ACVR1C, AGBL3, CRYAA, ADAM19, CAPNS1, ACSM5, GAS6, MAPK12, SEPHS2, GALNT13, PDE2A, SULF2, EHMT1, PGP, ACP5, ASPHD2, NLN, LOXL3, ECI2, AZIN2, ITPA, PRKD3, RGN, LMAN2, HAGHL, PFKL, CYP2W1, GNA12, MAP3K11, PLOD3, ACAN, ADCY8, NAXD, HMGCS1, PPM1D, MAN1B1, PDF, NPR3, NNMT, CEPT1, DHFR2, ESYT2, SMYD4, S100A12, MAPK11, CACNA2D4, THG1L, PDE6B, MUTYH, AARS2, PADI2, ARL3, SOD2, CYP4A22, COL1A1, CPOX, PKM, NPTX1, ATP8B4, KDM4D, DUS1L, GAD2, CSAD, HSD17B7, MOB4, SMYD3, ADAMDEC1, EYA1, NAALADL1, ALDH7A1, ALDH1L2, LDHAL6B, RAG1, MAPK4, ADPRM, APIP, SMPD3, CLCN5, DICER1, CROT, OTOF, KAT2A, AK1, ADAMTS16, PRPS1, GSTK1, DIMT1, RPS6KA4, TYMS, TOP1MT, KDM5A, ACP7, ADCY1, LACTB2, LTC4S, NSUN5, PARP16, ENOSF1, PTGS1, CYP26C1, CRYAB, RPE65, AS3MT, ACOT12, CHURC1, RPH3A, UQCRFS1, IDH3A, MT-CO1, FA2H, MTAP, EHHADH, ATP13A5, ACE, DHRS3, C2, PLPP1, PLSCR1, MOB3A, MAN2A2, SGPL1, RABIF, CYP4A11, KDSR, KDM7A, CISD2, UPB1, TYW1B, APOBEC4, LPCAT1, GTF2B, ADSS1, CP, POLB, IDH3G, OMA1, AGXT, CYB561A3, ADAMTS7, BKGD, MICAL2, MT1E, CSH1, LRP1, RO60, GNPAT, COX5B, NXN, GALNS, NDUFV2, FOLR3, PPP3CC, SCD, LATS2, NOX1, MTO1, EPHX2, LMLN, HDAC8, ETFDH, CRYZ, CLCA1, GNAL, PYGL, COX17, HGD, DHFR, NEK10, PHGDH, ECHDC1, KDM3B, APEX2, TPMT, ZMPSTE24, GPX7, BPNT2, PDHB, UGGT2, SPHK1, CYP8B1, ACVR2B, MT1X, GALNT4, ADAT3, TAF1, MCCC1, ACE2, CRLS1, FAH, CNOT8, CMTR2, AGPAT4, NAT1, CPSF3, EXO1, KALRN, PTX4, MMP19, RSAD1, KMO, GSTO1, TPO, ELAC1, HPGDS, TCN1, HPDL, NOCT, SDHB, PIF1, HDC, MAPDA, GSTM4, NT5C2, ALOXE3, NAT2, KYAT1, EMG1, ENTPD5, TRPM6, MMP15, MMP9, PHYHD1, AGXT2, B4GALT7, ACLY, CYP2C9, DAPK1, NR1I2, UTY, ALDH1A2, ALDH1A1, FTSJ1, MMP1, MDP1, ESYT3, ENDOU, ALAS2, AMZ2, EXTL3, COQ7, PLA2G2D, PLSCR2, USP5, STK38, SC5D, OAT, ADAMTS17, MFNG, PAPOLB, COX4I1, PDE11A, HSD17B14, CPA1, TFB2M, ITK, IDO2, CDK11A, MAPK1, DYSF, NMT1, MUS81, HRG, PINK1, RIOX2, NOS2, SMYD1, TRMT61B, CYP11A1, MT1G, DAGLA, FTSJ3, COPS5, BRF1, MAP3K15, CPQ, CYP26A1, ACSM2B, MICAL1, MT-ND2, MMP24, ARSH, TSSK3, AGK, EHMT2, MAN2B1, TIMP3, SIRT4, AKR1E2, SPTLC2, POLG, PCSK7, GCH1, FTH1, FMO3, PAPPA2, CA9, PECR, ADAMTS4, COMP, GPX1, AGBL4, CPB2, TKTL1, OLA1, KDM5C, PNMT, HENMT1, CDADC1, CLCN6, BTK, ATP13A2, RNASEH2A, BRIP1, ARSI, KCND3, BGLAP, GART, IFIH1, CBS, HSD17B11, P3H1, COLEC12, NEK9, ADAMTS19, MAP4K1, INPP5B, AIFM2, ART5, ALPP, FEN1, WEE2, DECR2, ADCY4, NIF3L1, ZC3H12A, NPTXR, PRSS3, KDM8, SELENOI, SYT10, TXNRD1, SDR39U1, PDE4C, SLC27A5, GRHPR, SLC8A1, TTN, PITRM1, RTEL1, GRIN2A, CPA2, CPN1, MBTPS2, RHOV, NUAK1, ZNF346, HGSNAT, B3GAT2, C1S, ATP2B1, NT5M, NME7, FOXK2, B4GAT1, IRAK4, PRMT6, CHSY3, CISD3, AMZ1, ATP13A3, KCNMA1, OGA, DGAT2, DNAJA4, PTGES, COL1A2, PPP6C, GSTA4, CREBBP, PLSCR4, NAA30, MARK2, POR, CDH5, HMBS, S100A3, NUDT11, HDAC6, DIS3L, DHH, PYCR1, PYROXD1, ATP7A, TRABD2A, PCYOX1, LDHB, POMGNT1, ATP1A2, ENOX1, NMNAT1, TRMT5, NSD3, HSD17B8, PNPO, GAL3ST4, OGFOD2, CILK1, NAXE, ALKBH3, MPO, ALAD, BCAT1, NUDT8, PGD, STEAP2, EGLN3, MOCS3, THTPA, PNLIP, DPEP3, S100A9, IFT25, COL3A1, CNOT6, LNPEP, ALAS1, ACOX3, PMPCB, MAST4, MAP2K1, SETDB1, HSPG2, HDDC3, ACOX2, NDUFA1, PRTFDC1, DBI, ASMTL, MT1H, TNKS, ART1, OAS1, FAHD1, MAST3, FTL, ERI2, AKR1B15, NEK11, PRMT3, STK32B, HAGH, SRXN1, FYN, ACSS2, STK32A, CRY2, PDE3A, NUDT18, CDC42BPG, DPEP1, NME2, CA4, DHCR24, GNPNAT1, AANAT, FURIN, HSD17B6, FDXR, PYCR2, RBP2, CYP2A7, ADAMTS5, NUDT9, ERO1A, MASP2, FAM20C, CMPK1, ACADVL, THOP1, NDUFA10, GYG1, CDK15, NUP153, RIMKLB, CBR1, PADI1, FOLR2, PSMD14, BIRC2, ACBD5, FIBCD1, DAPK2, CA14, ADCY7, CAT, APOBEC3B, MYLIP, RUNX1, CYP4Z1, HDAC5, PPEF1, PDHA2, NOTCH1, NT5DC1, NUDT17, ENO2, CA2, ADAM9, UROC1, PLCZ1, ADCY2, MAP3K3, MYBPC3, IRAK3, ACSL4, GNAQ, PCSK1, HDAC4, HMGCLL1, MOXD1, MRM3, ALDH18A1, RNASEH1, NCOA1, IMPA2, QPRT, MT1M, ENPP3, PDE12, ADAMTS9, SUPV3L1, TYW2, GLRX5, TERT, RNF7, NT5E, ATP8B2, GLUL, CPPED1, PHEX, SAR1B, NR1D2, NT5DC3, ATP8B3, RELN, NEK1, ENO1, ACBD6, CLCNKA, DPYS, CHAT, MGAT4C, RDH11, FNTB, APOBEC2, COQ6, ACVR2A, ADH1C, PICK1, HEPHL1, ABL1, GDA, POLR2L, PLCB4, DUSP12, CELA1, ALDH2, ALDH5A1, TMPPE, POLR2K, ADAMTS12, MELTF, AMY2B, GSTT2, GALE, DUOX2, PON1, PDE1A, GCAT, PDE5A, GSTM2, OXSR1, POLD1, GSTA3, ASH1L, NT5C1B, PAK3, SAT1, MOB3C, PGM1, RSAD2, ADAM8, MAP3K9, TIMP4, SIRT2, CYP51A1, MOGAT3, ARSF, ADARB2, CLCN2, EZH2, PPM1E, CYP2A13, DNA2, DLAT, INMT, TUT7, SCLY, LIG3, BRF2, RBP1, BMPR1A, SULF1, PANK4, KDM2B, NDUFS8, NTHL1, SIK1, KDM4E, ELAC2, CLCA4, SOAT2, AKT2, BMX, RAG2, ATF2, IYD, LDHC, UGGT1, TUT4, IL4I1, CYB5R3, CA13, BIRC7, SIAH3, LOXL2, PCYOX1L, ATP1A1, AKR1C1, PRMT1, MAPK13, CPE, CSF1R, CTH, MAP4K2, MAPK3, PTGES2, TP73, TLL2, EXD3, B3GALT1, BRCC3, NUBPL, TLL1, F5, GNA15, GALNTL5, NUDT1, GSTO2, MAPK7, GOT1L1, BCO2, SDS, AFG3L2, TKT, NMNAT3, ATR, PLCD1, HPRT1, IDO1, CDC7, PDSS1, AMDHD2, POLR3B, COL27A1, CSHL1, BPNT1, GCM1, GOT1, FAN1, COL18A1, EZH1, ADAMTS15, ADCY3, FECH, ACAD10, ACSL1, LPCAT2, ART3, DNASE1, MTR, POLM, ERI3, DECR1, OGDH, ALOX12, PRSS1, PTGR3, STK36, SETD7, MT1F, ALDOA, GDE1, ACSM2A, NPEPPS, AOC1, TATDN3, CDH1, KDM6B, DDAH1, GAD1, RRM2, GPD1L, STK38L, GSTT1, ACAD9, HDAC9, UNC13A, CPT1B, GPD1, SMYD2, MMP27, TSSK4, ME3, KDM1B, ILKAP, ENTPD4, AGO2, ALOX12B, NNT, UBA2, NSUN2, CYP4F12, TTBK1, ADK, PPP1CA, TGM1, ASGR1, PTER, SUMF2, MAN1A1, NSDHL, PDE1B, GFER, TSSK6, GALNT14, ADAM30, PC, BAZ1B, SIVA1, RPS27, TSSK2, CA12, DDC, ITGB7, DCD, UGP2, DPYD, PDE1C, HDAC7, QSOX2, MAP3K4, RXRA, CYB561, CA5A, MMP8, CAPN2, THNSL2, POLR2B, PSAT1, PUDP, TGFBR1, EGLN2, LARGE1, MINK1, DNAJA2, NUDT12, MSRB1, MYSM1, DROSHA, LARGE2, PGM2, PTGR1, LDHA, MBTPS1, RNPEPL1, MOB1A, PXDN, DOT1L, CPEB1, GPD2, ENDOV, ATP9A, ARSJ, UXS1, SRPK1, NSUN3, AWAT1, CYP1B1, ADA, RPS27L, PPP3CA, MRE11, MAOA, AWAT2, ITGB2, CRP, MAP3K7, B3GAT1, HADH, ACVR1, CYBB, CTBP2, CYB561D2, PTGES3, LOXL4, MYLK3, STAMBPL1, COL11A1, PLCD3, MIOX, CYP2A6, HAS3, BMPR1B, ECE1, RAD50, GLDC, TAT, CPT2, PON2, HSD3B1, PRKCB, NME3, HAO2, CDK2, GPX5, CYP11B1, CRYM, RBX1, GCSH, ADCY9, PCK1, TIMP2, RPEL1, RLBP1, VCPKMT, GPAT2, NMRK1, CUBN, HADHB, PDLIM1, MOGAT2, UBLCP1, TYRP1, ALDH3A1, B3GALNT1, AURKB, CYP2F1, EEF2KMT, SDR16C5, PMM1, CYP4F8, TRMT2B, ERCC4, ACP1, CLP1, MKNK2, AGPAT5, ENTPD7, CYP3A4, OXSM, PDE3B, UGDH, ACBD4, REV3L, OGFOD1, RPS6KA2, CDK11B, MAP3K8, DBT, TCN2, CYP27C1, MOB2, ACACB, AMHR2, AKR1A1, MGST1, DAO, CYP46A1, CPA4, KMT5B, ADCY10, FTO, STEAP3, SIK2, CRBN, ATP4A, GALNT11, KDM1A, CPXM1, NAA10, CRAT, FDFT1, IDS, DUS3L, TRMT2A, NAPEPLD, RNLS, PDP2, CYP24A1, ADH1A, METAP1D, DNAJA1, DOHH, MBLAC1, SQOR, PHYKPL, NDUFS1, BHMT, OGFOD3, OCM, NUDT19, GLRX2, PDE4A, PLA2G10, SPON2, CYP26B1, FCN1, ASPNAT, KMT2D, GNAZ, FTMT, RPS6KA3, SRPK2, PLOD1, PRDM6, PLSCR3, STK25, ME1, CBR3, HACL1, ANPEP, DGAT1, TENT2, SYT1, GSTM5, GNAT2, CYP20A1, HEMK1, PLCG1, SDSL, HMOX2, ATP12A, CDYL, ZFP64, MDH2, EXO5, AKR1C2, MMP26, MMP2, P4HTM, HAO1, RPS6KA1, NSD2, GPX4, QTRT2, FAM86B2, OSGEP, PNKD, POLA1, PANK2, CYC1, ISYNA1, MTHFD2L, MAN2A1, OAS2, HSD3B7, CTBP1, APOBEC1, TYR, SETD2, DBR1, NDUFS3, POLR1A, CNOT6L, ADCY6, NOS1, MTG2, ANTXR1, CYP4B1, PRODH, PGM5, KAT2B, ITPKA, GALNT3, ATIC, FTHL17, VDR, ACAT2, C1GALT1, TOP3A, EYA2, PGM3, TREX2, AICDA, SRM, PDE6A, ITGA5, HTN3, ATP13A4, ENPEP, PLCH2, ETFA, CYP2C19, ADPRS, BLVRA, PRKAA2, TNNI3K, AGPS, FIGNL1, NQO1, DNAJA3, ADAM15, RHOU, MARK1, ERCC5, HMGCS2, GNAS, APP, ACSM4, PAPOLG, NUDT7, FDX2, TRNT1, GALNT12, HSD17B13, MEPCE, NPTX2, AGBL1, GBGT1, PFAS, TENT4B, ACVR1B, PPAT, TNKS2, BRSK1, NFS1, CYP4F3, FMO1, TXNRD3, MAP4K3, HSD17B12, SLX1A, TEC, SRR, SYT7, GLA, BLVRB, GLYR1, PAPPA, RIGI, XYLT2, CPA6, ALKBH8, MMP25, KSR1, ANXA8L1, ABO, SQLE, STK32C, CA7, ACSS1, MT-CYB, ESYT1, CTDSP1, PPM1A, GALT, TOP2B, EDIL3, PRIM2, PRKCA, AMPD2, PLCD4, PRMT5, WRN, ARSA, MAP4K4, PTEN, HPD, AFP, NR1D1, KSR2, EXTL2, EEF1AKMT3, TATDN1, KCNAB1, RPS29, ATP1A4, LIN28B, CLEC17A, FAHD2A, MASP1, PCCB, SIRT5, ADAMTS13, SRD5A3, CAPN1, ECE2, PEPD, SMPD2, NT5C3B, LAP3, ALDH1A3, KDM2A, QDPR, ENO3, CYBRD1, CABS1, ATP11A, NT5DC4, NT5C1A, ACMSD, GALNT2, GPT, KARS1, IRAK1, ATP7B, MMP23B, CERS5, GNA14, TYW5, DYRK3, P4HA1, LMAN2L, SYT5, DHRS9, AOPEP, WNK3, MAN1C1, TET3, ENPP4, MAOB, CLEC4M, TK1, PM20D1, MPPED2, NUDT4, GLYATL2, PPA1, PNLIPRP2, MMP3, CYP2E1, ARL6, CAPN8, HR, GSTA2, MMP20, PRODH2, SYT4, EP300, RABGGTB, APOBEC3C, PNLIPRP1, PADI6, ACSL3, CYP2R1, GALNT15, CDO1, ENOPH1, SMG1, ALDH9A1, P4HA3, ATP1A3, GALNT9, PPP2CB, KMT5C, CTDSP2, HSD17B1, PIK3C3, GSTM3, FMO4, METTL3, TGFBR2, ETNPPL, DAGLB, NSUN6, F13A1, ENTPD8, XIAP, CDA, PKMYT1, ALDH6A1, MTHFD2, SEPSECS, SARDH, TREX1, ADAMTS10, RRP8, MAPK9, ATP2C1, ADO, ANTXRL, ZMYND11, CPB1, TOP2A, NUDT16, CYP2S1, MAP3K5, LPO, DHODH, PTGDS, TMLHE, DMGDH, ACBD7, ACAT1, GLRX3, TBXAS1, ACSS3, CISD1, CPT1C, DHCR7, ADAM12, CYLD, REV1, FOXRED1, NSF, NDUFS7, CNDP2, SUV39H1, TTL, GRIN2B, DBH, CHORDC1, DIS3, USP2, HEMK2, C2CD5, ALKBH4, GALNT16, DNPEP, CHPF, AASDHPPT, POLE, ALB, APOBEC3H, PARN, SIK3, PON3, CLCN7, SDHD, QTRT1, ADAM28, TP53, NGLY1, HAS2, ADAMTS18, COL5A2, ALKBH5, TRMT61A, AOC2, PLA2G2E, DCTD, MAP3K10, SDHC, TGM3, ACADM, NMT2, OSGEPL1, MTHFD1, GALNT7, NEK6, MMP11, ITGAX, MGST2, SNCA, PDHA1, AHCYL2, PHLPP1, HMOX1, ALDH3B2, GDPD1, MGST3, KCND1, MT-ND4, TKFC, CPA3, SUMF1, TET1, PAOX, USP21, CPT1A, LPCAT3, GNAI3, KDM5B, HSDL2, NRDC, NUDT3, NRP1, PCMT1, CLYBL, NTMT2, PAK1, KMT2B, AKR1D1, NUDT15, SMAD9
Column: srep19633-s2.xlsx-cofactor-protein_interactions-HGNC_symbol
Caption: Supplementary Table 1

Genes (81): TP53, SOD1, TET2, BCKDHA, SNCA, RPE65, ATP7A, TYR, IDS, GALNS, MMP13, EHMT1, ARSA, RAG2, ACAN, MBLAC1, PRLR, PEPD, IHH, ITGB2, SHH, MOCS1, MT4, PLA2G5, PAH, ATP7B, ATP2C1, SPON2, ADAR, CA1, HDAC8, TGM6, ADAMTS13, MMUT, FAN1, GALT, PKLR, ALOX12B, SPG7, MMP11, ALOX15B, PHYH, SDHB, ADA, HPRT1, SAR1B, BPNT2, APCS, GCH1, MSRB3, TREX1, ALB, CA2, FAH, FECH, RAG1, HGD, MASP2, SGSH, ARL6, MMP8, ASPA, COL1A1, SAMHD1, HMGCL, TPO, RRM2B, TP63, MAN2B1, SUMF1, PRIM2, ADH6, BTK, SCO2, S100A9, ATP2A2, ALPL, DICER1, PRNP, COL1A2, ADA2
Column: srep19633-s2.xlsx-Variant_metal_binding-HGNC_symbol
Caption: Supplementary Table 1

Genes (20): SDHD, ACOX1, HADH, DPYD, GAMT, ALAS2, MOCS1, ACADVL, RUNX1, EHMT1, VDR, SUOX, ACAD8, NAT1, CBS, G6PD, ADH1B, CTSC, ASMT, NAT2
Column: srep19633-s2.xlsx-Variant_vitamin_binding-Gene
Caption: Supplementary Table 1

Genes (233): ADAM12, PRDM9, NRXN2, CSHL1, CPB1, CYP2A13, GAPDHS, GALNT14, ENO3, MT3, RPH3A, PRMT8, CYP2B6, LPO, ALB, KDM4D, PADI4, AMY2B, PYGM, HSD11B1, S100A12, ALAS2, HTN3, TSSK1B, PRSS3, ADAM20, CDY2A, S100A7A, ANTXRL, MYBPC3, ACBD7, PGM2L1, CPA1, PLCD4, PGLYRP2, GPX5, ALOXE3, MOGAT1, GYG2, PAPPA2, MAST1, LDHAL6A, MMP8, TYR, RAG2, CYP21A2, CPA4, CP, MMP10, LDHC, TGM4, DNASE1L2, SYT3, ACACB, PM20D1, PON3, GCM1, DCD, NRXN1, CYP8B1, HSD3B1, PRSS1, CYP2C8, CLCN5, IDI2, NEK2, IYD, CHAT, KDM5B, SYT1, GRIN2B, HENMT1, CYP2E1, PDHA2, TKTL1, AKR1E2, PRKCG, PLCZ1, PNLIPRP1, HMBS, CA5A, TGM1, UROC1, RDH11, AGXT, APCS, GAD2, CYP1A2, GALNTL5, WNK3, MMP26, HSD17B6, MMP20, ADAM30, LIN28B, CA6, CYP3A43, GADL1, AS3MT, CAPN8, CYP17A1, ATP2A1, PNMT, TH, SIAH3, MAPK12, MELTF, NSF, RLBP1, KLK4, PAPPA, TGM3, HSD17B13, TSSK6, HSD17B1, ACVR1C, AKR1C4, ADAM21, B3GAT2, FDX1, ADAMTS18, MPO, TF, FMO3, MASP2, MAP3K15, GOT1L1, TIMP4, ADA, CPA2, TDO2, NIM1K, FMO1, PLA2G1B, CA3, PON1, HAO1, CPB2, PDE8B, ACOT12, CYP46A1, NPTXR, BAAT, TNNI3K, AKR1D1, GPX6, EPX, CACNA2D2, CLCN1, CYP2A6, ART1, FTMT, SOAT1, SUV39H2, TPO, ECEL1, CDY1, ADH1A, SYT11, HSD17B3, CABS1, HRG, NPTX1, B3GAT1, ADH7, ASGR1, CRYAA, PRDM7, ADCY10, DPEP3, NOS3, ALPP, PHKG1, TSSK4, DCT, ATP4A, CYP11B1, PNLIP, CPN1, TREX2, AKR1B1, ADSS1, STEAP2, GNAT2, GNAO1, ADCY1, NOS1, DHH, NT5C1B, GAD1, PRPS1L1, DNTT, AGBL5, PLSCR2, GH1, PADI1, SYT5, CABP1, FTHL17, MIOX, TKTL2, MAT1A, CPA5, DBH, ERO1A, CYP26A1, ADH6, LDHAL6B, PAPOLB, CYP7A1, HSD3B2, ACSM5, TSSK2, HR, ADH4, CYP2C9, CYP2A7, CSH1, AMY2A, CAMKV, CRNN, BRSK1, CYP19A1, FBP2, SDS, AMPD1, CLCNKA, TAT, SLC27A5, CYP11B2, CSH2, CPO, OBSCN
Column: srep19633-s5.xlsx-Cofactor-int_prot_tissue-Gene_name
Caption: Supplementary Table 3

Paper: PMC4726080
